Paper: PMC8387327
Gene lists read by software from the paper's tables and supplementary files (Rummagene). Names were converted to human gene symbols, whatever the organism studied; row order is not kept.

Column: rmhp-14-3453.nxml--Gene
Caption: showed RB1 mutations, with a positivity of 88.9%. The 44 cases are summarized in **Table 3**  The Results of FFPE-DNA Gene Sequencing in 44 Cases Were SummarizedRB1TSPY4TSPY3TSPY10ZNF207ZNF618OTOP3DAZ1DAZ4
Genes (9): DAZ1 DAZ4 OTOP3 RB1 TSPY10 TSPY3 TSPY4 ZNF207 ZNF618
